Paper: PMC10666557
Source: Rummagene, which extracts columns of genes from supplementary tables. Genes are given as human symbols even where the study used another organism, and not in the table's order.

Column: main.nxml--Formulation; main.nxml--Unnamed_0
Caption: **Table 3**  Flow properties of GB proniosomal formulationsF1F2F3F4F5F6F7F8F9
Genes (7): F7, F5, F8, ATP5PF, F3, F2, F9
